Paper: PMC1890293
Gene lists read by software from the paper's tables and supplementary files (Rummagene). Names were converted to human gene symbols, whatever the organism studied; row order is not kept.

Column: 1471-2164-8-129-S1.xls-Additonal_file1-Gene_name
Caption: Ninety-eight orthologous CT pairs were defined in this way (see Methods and additional file **1**)  Additional File 1Homology data on the human:chimpanzee putative orthologues used in this study. Excel spreadsheet presenting homology data on the human:chimpanzee putative orthologues  Click here for file
Genes (229): IHO1, HNRNPM, PAGE1, ZBTB45, ACTL8, GRIA3, ZCCHC13, SLCO6A1, SERPINB7, TDRD6, PAGE3, MAGEA8, MAGEA12, KNL1, XAGE2, TTC39C, TCEAL9, RPS6KA6, XAGE3, MTCP1, CD226, CPLX4, AWAT2, CRISP2, KCTD1, PRAMEF6, TWSG1, SMS, ACTRT1, SAGE1, RPRD1A, CFAP53, SERPINB12, HIPK4, CLEC4M, NLRP4, ARMC3, F8A1, U2AF1L4, CCDC33, SLC25A14, DHX34, CPXCR1, CTCFL, PDHA1, TEX15, NEDD4L, SYCP1, APLN, ADAM2, GJB1, COX6B2, CCDC110, CRLF1, NOX1, ATP7A, REPS2, NR0B1, TYMS, SSX4, ALG13, MSL3, PAGE4, RBBP8, TDRD1, MORC1, PRAME, CSAG1, ZBTB14, TPTE, PRRG2, NAT14, MC4R, NXF2, SPO11, PCYT1B, ZNF383, H2AB2, LEMD1, RNF152, SPANXN5, MEP1B, GATA6, BAGE, LDHC, TCEAL4, SETBP1, ZNF226, TRAPPC8, MAGEA9, NLGN4X, PRAMEF2, SSX1, CTPS2, MAGEA10, RAB9A, DSG4, PPP5C, BABAM1, KLHL4, LOXHD1, GABRE, RNF113A, SSX5, VSIG1, ASB9, ZNF536, DDX43, SYCE1, PCDH11X, IGSF1, SLC10A3, CSAG2, PQBP1, PCDH19, KLF8, DDX53, SPANXN2, TCEAL2, ZNF24, MAGEB4, GAGE4, PRPS2, XAGE5, FAM187B, MAGEA2, SYTL5, ZNF419, MAGEB5, NETO1, CCDC68, PAGE2B, ST8SIA3, PRPS1, TRIP10, PKN1, ZNF625, SPIRE1, PHF6, PRAMEF4, CABYR, HSPB9, TULP2, EPPIN, ARHGAP6, GPM6B, PHLPP1, MFSD12, NOL4, P2RY4, ZSCAN1, CNDP2, GAGE8, MORF4L2, CLPTM1, PRRG1, PHKA1, TREX2, RNASEH2A, MAGEB6, VMAC, CD99L2, IMPACT, FMR1NB, MAGEA4, KRABD4, FTHL17, PAGE5, PTBP1, HORMAD1, ARMCX3, PTPN2, CIDEA, PRAMEF1, FATE1, TPGS2, RP2, CEACAM3, LUZP4, VSIG4, SALL3, HAPLN4, PRAMEF10, RMC1, PRAMEF8, NDP, ALAS2, EID2B, MAGEB3, GNAL, BRDT, IER3IP1, MAGEB2, DKKL1, ARHGEF9, CDK16, CTAGE1, ZXDB, MTCL1, WDR62, TSPY1, ZNF165, MIA2, GPR34, NUP62CL, LSM14A, MAGEA11, FGF13, ZC4H2, EOLA2, MAGEB1, MCTS1, GNG7, DTNA, PRAMEF5, AKAP4, SEPTIN6, NLRP12, YIF1B, SSX2, SIRT6, SPANXD, NUDT10, ZNF521, KDELR1, SPMAP2, BEX1, HNRNPH2, ZNF85

Column: 1471-2164-8-129-S2.xls-Additional_file2-Gene_name
Caption: pairwise sequence alignments of the human and chimpanzee orthologues using phylogenetic analysis (PAML package [**2**)  Additional File 2Phylogenetic analysis of CT and control gene ORFs using codeml. Excel spreadsheet presenting data additional to that displayed in Table 2  Click here for file
Genes (228): ACTRT1, GPM6B, SSX2, MAGEB2, RNASEH2A, ZNF521, TPGS2, MAGEA9, ZC4H2, TDRD1, SPIRE1, EPPIN, TRIP10, ADAM2, NOL4, TTC39C, KNL1, PRAMEF5, KLHL4, H2AB2, TWSG1, GABRE, RPS6KA6, MIA2, ARMC3, U2AF1L4, BABAM1, NLRP4, SLC10A3, VSIG4, ZBTB45, ARHGAP6, PAGE4, PRRG2, KDELR1, MEP1B, TSPY1, SIRT6, TEX15, TDRD6, NAT14, ZBTB14, VSIG1, MAGEA10, AKAP4, NETO1, PAGE5, P2RY4, NUP62CL, SALL3, PCDH11X, SLCO6A1, PQBP1, ZNF383, CEACAM3, PRAMEF4, BRDT, ZNF24, SPANXN5, CTAGE1, NEDD4L, ASB9, ALAS2, SMS, FGF13, TULP2, NXF2, NUDT10, NLGN4X, TREX2, HIPK4, XAGE3, IER3IP1, HAPLN4, TPTE, CRISP2, KLF8, HORMAD1, FATE1, NDP, MAGEB6, TRAPPC8, XAGE5, IHO1, GNG7, PRAMEF10, DHX34, CRLF1, IMPACT, KCTD1, SYCE1, F8A1, MORC1, SLC25A14, TCEAL2, PHKA1, SSX1, MFSD12, SETBP1, ST8SIA3, MAGEA2, HSPB9, DSG4, EID2B, ZXDB, HNRNPH2, SAGE1, MC4R, CPXCR1, XAGE2, BAGE, PRAME, DDX53, GATA6, RNF152, SYTL5, SERPINB12, PAGE2B, PTBP1, PKN1, FMR1NB, RMC1, CABYR, LUZP4, ZNF165, TCEAL9, RP2, GAGE8, SYCP1, CSAG1, YIF1B, MAGEA8, NR0B1, PRRG1, PAGE3, ZNF536, EOLA2, PHF6, WDR62, MAGEB4, MAGEA4, ZCCHC13, TYMS, LOXHD1, GNAL, ZNF419, TCEAL4, ATP7A, RPRD1A, ZNF226, LSM14A, PPP5C, PRAMEF6, PRAMEF1, FAM187B, APLN, NLRP12, LDHC, RNF113A, PAGE1, KRABD4, MORF4L2, SPO11, BEX1, RBBP8, CIDEA, MAGEB5, CD99L2, CLPTM1, MTCP1, HNRNPM, GAGE4, PCYT1B, CCDC68, CTPS2, PHLPP1, MAGEA12, ARHGEF9, MCTS1, CD226, CTCFL, RAB9A, COX6B2, GPR34, CSAG2, SPMAP2, CLEC4M, PRPS2, ALG13, PRAMEF8, PRPS1, CCDC110, CFAP53, PTPN2, PCDH19, SERPINB7, CDK16, SSX5, GRIA3, VMAC, ZNF625, ACTL8, CPLX4, ARMCX3, DTNA, SPANXN2, PDHA1, SSX4, PRAMEF2, GJB1, IGSF1, REPS2, DKKL1, LEMD1, MTCL1, CNDP2, FTHL17, NOX1, ZSCAN1, MSL3, DDX43, ZNF85, MAGEB3, MAGEA11, SPANXD, MAGEB1, CCDC33, AWAT2

Column: 1471-2164-8-129.nxml--CT_Number
Caption: a limited number of CT genes have been recognised as undergoing positive selection (Table **4**)  Reports of positive selection pressure on CT genesMAGEA4MAGEA5MAGEA10BAGE2MAGEB2MAGEB3SSX1SSX8MAGEC2MAGEC3SPANX-N2SPANX-N3SPANX-N4SPANX-N5SPANXASPANXBSPANXCSAGE1PAGE1FMR1NBFTHL17SLCO6A1CXorf48THEGPASD1TULP2CPXCR1PIWIL2PRAME
Genes (47): LDHC, HORMAD1, ADAM29, CCDC33, ARMC3, SYCP1, NXF2, TFDP3, SPO11, ADAM2, RBM46, BRDT, TPTE, HSPB9, CRISP2, FTHL17, LIPI, SYCE1, MAGEC2, LEMD1, PASD1, ACTL8, SLCO6A1, SPMAP2, IHO1, FATE1, CT45A1, MORC1, EPPIN, COX6B2, PAGE5, SAGE1, CTCFL, CT55, SPACA3, CAGE1, ZNF165, TULP2, DDX53, LUZP4, MAGEC1, CPXCR1, DKKL1, FMR1NB, DDX43, KNL1, TEX15

Column: 1471-2164-8-129.nxml--Family_Name
Genes (50): FMR1NB, HORMAD1, CCDC33, CTAGE1, CTCFL, KNL1, KDM3A, TSPY1, SAGE1, BRDT, SLCO6A1, CTAG1B, SPO11, CT45A1, ACTL8, BAGE, TFDP3, FTHL17, HSPB9, TEX15, ZNF165, CRISP2, ARMC3, TPTE, SYCE1, TSSK6, IHO1, PRAME, ADAM2, LUZP4, SPACA3, DDX53, PASD1, CT55, FATE1, ADAM29, MORC1, DKKL1, NXF2, NLRP4, SPMAP2, SYCP1, CPXCR1, LDHC, TULP2, COX6B2, LIPI, EPPIN, LEMD1, DDX43

Column: 1471-2164-8-129.nxml--Gene_Name
Genes (83): MAGEB2, PAGE2B, MORC1, CCDC33, CPXCR1, HSPB9, LEMD1, PAGE4, MAGEB6, ADAM2, PRAMEF4, NXF2, PRAME, XAGE2, XAGE5, NLRP4, SYCE1, TEX15, CSAG1, MAGEA9, TPTE, FATE1, GAGE4, SSX1, EPPIN, SPANXN2, ACTL8, PAGE1, MAGEA8, TULP2, PRAMEF6, MIA2, PAGE5, MAGEA11, COX6B2, CTAGE1, SYCP1, MAGEA4, SPMAP2, FMR1NB, CCDC110, IHO1, MAGEA10, LUZP4, TDRD6, TDRD1, GAGE8, DDX43, MAGEB5, KNL1, PRAMEF10, FTHL17, CRISP2, DDX53, PRAMEF5, SPANXD, SSX2, SSX5, PRAMEF1, SSX4, DKKL1, LDHC, XAGE3, BAGE, MAGEB1, ZNF165, MAGEB3, TSPY1, HORMAD1, PRAMEF8, ARMC3, CTCFL, BRDT, MAGEA12, CSAG2, MAGEA2, SPANXN5, SPO11, SLCO6A1, SAGE1, PAGE3, PRAMEF2, MAGEB4

Column: 1471-2164-8-129.nxml--CT_family
Genes (13): SAGE1, CPXCR1, CT55, FMR1NB, CAGE1, SPMAP2, PIWIL2, MAGEC1, FTHL17, TULP2, PASD1, PAGE5, SLCO6A1

Column: 1471-2164-8-129.nxml--Gene_name
Genes (25): SAGE1, SPMAP2, MAGEA4, SPANXB1, SPANXN3, TULP2, MAGEA10, SLCO6A1, SPANXN5, MAGEC3, PASD1, SPANXN2, MAGEB3, SSX1, FMR1NB, PIWIL2, SPANXA2, CPXCR1, MAGEB2, PRAME, CT55, FTHL17, MAGEC2, SPANXC, PAGE1
